Paper: PMC7729003
Gene lists read by software from the paper's tables and supplementary files (Rummagene). Names were converted to human gene symbols, whatever the organism studied; row order is not kept.

Column: fphys-11-524236.nxml--Names
Caption: The specific primers were designed using Primer 5 software and synthesized by Sangon Biotech (**Table 1**)  The sequences of the primersNOD1NOD2TLR4TLR2TLR3TLR5TLR7TLR9NLRP3OccludinZO-1Bak1BaxBcl2l10GAPDH
Genes (11): TLR9 TJP1 TLR7 NOD2 TLR4 GAPDH TLR2 TLR3 NLRP3 TLR5 NOD1
